Paper: PMC13693247
Gene lists read by software from the paper's tables and supplementary files (Rummagene). Names were converted to human gene symbols, whatever the organism studied; row order is not kept.

Column: 12967_2026_8680_MOESM2_ESM.csv--Table_1_The_list_of_mitoxyperilysis_related_gene_set
Genes (45): BAK1, TNF, NINJ1, RPS6, MTOR, VDAC1, ACTR3, RPTOR, TLR8, TLR7, RHOA, TLR4, TOMM20, TLR2, TNFRSF1B, CASP8, BID, SOD2, GSDMC, SQSTM1, MLKL, CASP7, IL1B, NFE2L2, MYD88, TICAM1, BAX, AKT1, TNFRSF1A, NLRP3, CASP1, GPX4, GSDMD, CASP5, RICTOR, RIPK3, HMGB1, CASP9, IL18, ACTR2, CASP4, KEAP1, PPIF, CASP3, MAP1LC3B
